Source: Rummagene, which extracts columns of genes from supplementary tables. Genes are given as human symbols even where the study used another organism, and not in the table's order.

Genes (29): ABHD12, ACTN1, AEBP1, AK1, ANGEL1, ATP5MF, DYNC1LI2, ENTPD2, EPS15L1, FMOD, HLA-F, ITGB5, JAK3, LANCL2, LTBP2, MGAT4B, MXRA8, NEMP2, PARP14, PDE6B, PDGFA, PPP1R7, PPP2R2B, PRELP, RBM15, SORBS3, SYNPO, TMEM45A, ZNF365
Column: 13148_2025_1854_MOESM1_ESM.xlsx-S4-Supplementary_Table_4_Replicated_expression_quantitative_trait_methylation_relationships_35_pairs_32_Sentinel_CpGs_and_30_unique_genes_within_1Mb

Genes (27): ABHD12, ACTN1, AEBP1, AK1, ATP5MF, DYNC1LI2, ENTPD2, EPS15L1, FMOD, HLA-F, ITGB5, JAK3, LANCL2, LTBP2, MGAT4B, MXRA8, NEMP2, PARP14, PDE6B, PDGFA, PPP1R7, PRELP, RBM15, SORBS3, SYNPO, TMEM45A, ZNF365
Column: 13148_2025_1854_MOESM1_ESM.xlsx-S6-Unnamed_3; 13148_2025_1854_MOESM1_ESM.xlsx-S6-Unnamed_4

Genes (161): AGO1, AR, ARID1A, ATF3, ATF4, BCL11A, BHLHE40, BMAL1, BNC2, BRD2, BRD3, BRD4, BRD9, CDK6, CDK8, CDK9, CEBPA, CEBPB, CEBPD, CHD2, CHD4, CHD7, CREB1, CREBBP, CTCF, DAXX, DEAF1, E2F1, E2F7, EHF, EP300, EP400, EPAS1, ERG, ETS1, ETV1, FOS, FOSL1, FOSL2, FOXA1, FOXA2, FOXL2, GABPA, GATA2, GATA3, GFI1B, GTF2A2, HDAC2, HDAC3, HDGF, HOXA9, HOXB13, HOXB8, INTS11, IRF4, JMJD1C, JUN, JUND, KDM1A, KLF1, KLF10, KLF13, LMO1, LMO2, MAF, MAFF, MAX, MAZ, MED1, MED12, MED25, MED26, MITF, MNT, MTA2, MXI1, MYB, MYC, MYF5, MYOD1, MYOG, NBN, NCAPH2, NFE2L2, NFIC, NFKB1, NFYA, NR2F2, NR3C1, NSD2, ONECUT2, PAX8, PGR, PHIP, POU5F1, PPARG, PSIP1, RAD21, RAD51, RB1, RBBP4, RBBP5, RBM39, RCOR1, RELA, RNF2, RUNX1T1, RXRA, SIN3A, SIN3B, SMAD3, SMAD4, SMARCA2, SMARCA4, SMARCB1, SMARCC1, SMARCE1, SMC1A, SNAPC1, SOX11, SOX2, SP1, SS18, SSRP1, STAG1, STAT3, SUPT5H, TBP, TBX2, TBX21, TCF12, TCF21, TCF3, TEAD1, TEAD4, TF, THRA, TP53, TP63, TRIM24, TWIST1, U2AF1, USF2, VDR, XRCC5, YY1, ZBTB16, ZBTB40, ZEB1, ZFP37, ZKSCAN1, ZKSCAN2, ZMYND8, ZNF224, ZNF397, ZNF449, ZNF584, ZNF639, ZNF664, ZNF687, ZNF830
Column: 13148_2025_1854_MOESM1_ESM.xlsx-S9-Supplementary_Table_9_Enriched_transcription_factor_binding_sites_p_0_001_in_co-methylated_modules

Paper: PMC11890527
